Gene lists read by software from the paper's tables and supplementary files (Rummagene). Names were converted to human gene symbols, whatever the organism studied; row order is not kept.

Genes (8): BMP3, FBN1, FMNL2, IFT54, NHSL1, PDGFRA, RPS6KC1, ZC3H11B
Column: 40662_2025_464_MOESM1_ESM.docx-0-Supplementary_Table_1_Characteristics_of_selected_SNPs; 40662_2025_464_MOESM1_ESM.docx-2-Supplemental_Table_3_Results_of_Cochran-Armitage_Trend_Test_1; 40662_2025_464_MOESM1_ESM.docx-3-Supplementary_Table_4_P_values_for_the_effects_of_SNP_interactions_with_age_and_sex_on_corneal_curvature_and_corneal_astigmatism_1; 40662_2025_464_MOESM1_ESM.docx-4-Supplementary_Table_5_P_values_for_the_effects_of_SNP_interactions_with_age_and_sex_on_refractive_and_internal_astigmatism_1

Paper: PMC12667156
